Paper: PMC13749359
Gene lists read by software from the paper's tables and supplementary files (Rummagene). Names were converted to human gene symbols, whatever the organism studied; row order is not kept.

Column: ANIE-65-e8543657-s001.pdf-22-B
Genes (7): C5 C9 C3 C4A C12orf57 C2 C7

Column: ANIE-65-e8543657-s001.pdf-22-C
Genes (8): C4A C7 C3 C6 C5 C9 PLAC8 C12orf57

Column: ANIE-65-e8543657-s001.pdf-22-D
Genes (7): C6 C5 SUPT20H C9 C4A C12orf57 PLAC8

Column: ANIE-65-e8543657-s001.pdf-22-A_1
Genes (5): C12orf57 PLAC8 C9 BBS9 SUPT20H

Column: ANIE-65-e8543657-s001.pdf-39-Atom
Genes (7): C4A C2 C5 C6 C3 C12orf57 C7

Column: ANIE-65-e8543657-s001.pdf-39-Atom_1
Genes (8): C9 C3 C7 C5 C4A C2 C12orf57 C6

Column: ANIE-65-e8543657-s001.pdf-39-Atom_2
Genes (8): C2 C7 C6 C4A C9 SUPT20H C12orf57 C3
